Paper: PMC5767000
Source: Rummagene, which extracts columns of genes from supplementary tables. Genes are given as human symbols even where the study used another organism, and not in the table's order.

Column: 13148_2018_442_MOESM3_ESM.xls-Sheet0-Gene
Caption: were studied. Clinical characteristics of each participant are presented in Additional file 1: Table S**3**  92 genes significantly differentially expressed in GCs of PCOS compared with controls. (XLS 68 kb)
Genes (78): ALDOC ANGPTL4 ANKRD1 ATF3 BBLN BNIP3 C1QA C1QB C1QC CARHSP1 CCL20 CCN1 CD74 CD9 CKB CSDC2 CST2 CTSC CYP17A1 DAPL1 DHRS9 DIRAS3 EDN2 EPN3 FAM78A FDCSP FDX1 FGG FN1 FST GADD45B GADD45G GLDN GPX3 GSTA1 GSTM1 GSTM3 H1-2 H2AC6 H2BC21 HBA1 HBB HILPDA HLA-DPA1 HLA-DPB1 HLA-DRA HPCAL4 HTRA1 INSL3 ITGA5 ITM2A KIAA1191 LIF LMBR1L MARCO MT2A MYH11 NAT14 NDP NPTX2 NPY2R NR4A1 PTX3 RNASE1 S100A8 S100A9 SELENOP SERPINA3 SERPINE1 SERPINE2 SFRP5 SLC12A8 SPOCD1 SPP1 SPRR2F TFPI2 TIMP2 TYMP

Column: 13148_2018_442_MOESM3_ESM.xls-Upregulated-ID
Genes (44): ANGPTL4 ANKRD1 ATF3 CARHSP1 CCL20 CCN1 CD9 CST2 CTSC CYP17A1 DAPL1 DIRAS3 EDN2 FAM78A FDCSP FDX1 FN1 FST GLDN GPX3 GSTA1 GSTM1 HBA1 HBB HTRA1 INSL3 ITGA5 ITM2A LIF LMBR1L MT2A MYH11 NDP NPTX2 NR4A1 PTX3 SELENOP SERPINE1 SERPINE2 SLC12A8 SPOCD1 SPRR2F TFPI2 TIMP2

Column: 13148_2018_442_MOESM3_ESM.xls-Upregulated-Symbol
Genes (43): ANGPTL4 ANKRD1 ATF3 CARHSP1 CCL20 CCN1 CD9 CST2 CTSC CYP17A1 DAPL1 DIRAS3 EDN2 FAM78A FDCSP FDX1 FN1 FST GLDN GPX3 GSTA1 GSTM1 HBB HTRA1 INSL3 ITGA5 ITM2A LIF LMBR1L MT2A MYH11 NDP NPTX2 NR4A1 PTX3 SELENOP SERPINE1 SERPINE2 SLC12A8 SPOCD1 SPRR2F TFPI2 TIMP2

Column: 13148_2018_442_MOESM3_ESM.xls-Downregulated-ID
Genes (34): ALDOC BBLN BNIP3 C1QA C1QB C1QC CD74 CKB CSDC2 DHRS9 EPN3 FGG GADD45B GADD45G GSTM3 H1-2 H2AC6 H2BC21 HILPDA HLA-DPA1 HLA-DPB1 HLA-DRA HPCAL4 KIAA1191 MARCO NAT14 NPY2R RNASE1 S100A8 S100A9 SERPINA3 SFRP5 SPP1 TYMP

Column: 13148_2018_442_MOESM3_ESM.xls-Downregulated-Symbol
Genes (33): ALDOC BBLN BNIP3 C1QA C1QB C1QC CD74 CKB CSDC2 DHRS9 EPN3 FGG GADD45B GADD45G GSTM3 H1-2 H2AC6 HILPDA HLA-DPA1 HLA-DPB1 HLA-DRA HPCAL4 KIAA1191 MARCO NAT14 NPY2R RNASE1 S100A8 S100A9 SERPINA3 SFRP5 SPP1 TYMP

Column: 13148_2018_442_MOESM1_ESM.docx-0-Gene_Name
Caption: control women were studied. Clinical characteristics of each participant are presented in Additional file **1**  The primer sets used in this study and clinic characteristics of patients used for Transcriptome Sequencing. (DOCX 30 kb)
Genes (17): ANGPTL4 BNIP3 CD74 CD9 CYP17A1 DHRS9 DIRAS3 EDN2 GAPDH GSTA1 LIF NR4A1 PEX3 PTX3 SERPINE1 SLC12A8 SPP1

Column: 13148_2018_442_MOESM1_ESM.docx-1-Gene_Name
Genes (12): ANGPTL4 BNIP3 CD9 CYP17A1 DIRAS3 EDN2 LIF NR4A1 PEX3 PTX3 SERPINE1 SLC12A8
